Gene lists read by software from the paper's tables and supplementary files (Rummagene). Names were converted to human gene symbols, whatever the organism studied; row order is not kept.

Genes (2486): MGMT, DCLRE1C, HSD17B4, SOX5, NIBAN1, RAP1B, ARHGEF10, MAGT1, MPRIP, KIAA1671, PRPSAP1, VPS35L, RIGI, KIF1C, USP25, CTPS2, CREBBP, ACTN1, GMDS, SLC8A1, ZFC3H1, DCLK1, THSD4, STXBP4, TOM1L2, MYO18B, KCMF1, ARHGEF18, HIP1, TAGLN, PITPNA, CCNY, EML3, JMJD1C, SLC24A3, LAP3, NFIX, APTX, PCBP2, RTN3, POLR1A, CASC3, TENT5A, PARP8, HGD, NNMT, CHSY3, MAX, BCL2L13, SCPEP1, PTER, C1QTNF1, HACD1, TTC23, BTN3A1, GTF3C2, DENND5B, GJA5, LDB3, MSRA, ATXN10, FGD5, KCNK6, CEP164, SCNN1A, MPV17, KANK2, HDAC7, WIPI2, UBA7, AP3M2, COL8A1, SIRT1, PPARA, LRCH1, RPRD2, PEX1, ELAVL1, DENND5A, PTH2R, DDX46, HLA-E, FAAP20, UBE2N, DDHD1, IQCK, JADE1, FBN1, TNRC6A, TSPYL2, SPECC1L, MICAL3, ITGA8, CNOT1, MAGI2, ARHGEF9, PARP14, TCOF1, SLMAP, SLC39A11, MTOR, WASF2, PRIM2, CAPN2, NTF3, UBE2I, PPP1R21, CRTC3, SRSF11, TM2D1, UMOD, CDK17, UBTF, MAML2, KAT6A, ZNF43, RTN4, KDM5A, KIF1B, DOP1A, NPY1R, FAM222B, MTUS1, PKN2, TBC1D2B, TOGARAM1, COL4A3, MAPK14, ATP9A, ZNF611, NCALD, WDR37, NR2C2, YTHDC2, ARL10, SMURF2, CYTH3, SH2B3, TBC1D5, GPX3, PDGFRB, FBXO33, SLC25A24, ACTG1, GTF2I, ZNF609, HEXA, IFT43, CTTNBP2NL, NCOA1, ADAMTS9, ANKS1A, FAM76A, FBXO32, THUMPD1, BRD4, ADAR, DPY19L3, KCTD20, SETBP1, TRIM52, ACVR1, HELZ, TXNDC11, CAMSAP2, JAZF1, LAPTM4A, DOCK10, SEC23A, ZMYM1, SMAD6, ITFG2, MAN1A2, PLXNB1, SRPK2, SLC3A2, KLHL22, GTF3C1, EXOC5, L3MBTL4, PTPRD, PDPR, UBAP2, NUP210L, ARL3, CTDSPL2, NTRK2, IL34, IST1, WARS1, TDRD3, ADCY5, PDXK, GBF1, SAP30BP, MYO10, EIF2B3, CSNK1A1, RSF1, MAPK1, NAP1L1, GRIA2, CHKA, NAALADL2, ZFX, BLTP1, PEAR1, AIG1, AATF, ZNF84, EXOC6B, PLCG1, MRPS21, YME1L1, NCOR1, INSR, RPAP2, EEF1AKMT2, PTH1R, COG5, PTGR2, RUNX1T1, RSAD2, ART4, CD99, ADK, SEMA4B, ZNF518A, GNAO1, S100PBP, NLK, SFPQ, ANGPT1, EPS8, FKBP10, RIPOR3, EIF4E, SFMBT1, KCNJ16, MGRN1, ASTN2, CUEDC1, SH3D19, COG3, SUGCT, ESYT2, LTN1, ATF7IP, VPS53, LPGAT1, PARN, ZNF566, CMSS1, FBLIM1, MAN1C1, DCAF6, CAMKMT, STX7, DNM1L, ARHGEF1, FAT3, NEDD8, MEF2A, HEATR1, CDC27, PCED1A, KIRREL1, CPEB3, PPP2CB, SNX13, PTPRG, MTCL2, ENTPD4, CD74, LGR4, COL18A1, DEPTOR, LAMP1, JMY, APPL2, SRPX2, SUPT16H, PRP4K, KLF6, MTHFR, FBXO42, NCOA3, LUC7L, FGD6, AKT1, CEP162, NAA15, TBC1D4, LTBP1, HSCB, ECHDC2, SLC4A7, PDE4D, GARRE1, PTGIS, GPR107, RSBN1, CPSF2, PCGF6, RALGAPA2, KIF2A, CENPC, GLUD1, XPNPEP3, ZNF451, CALD1, DHRS3, USP7, MAGI3, PRICKLE2, SMARCA4, ATXN2, SRL, ABLIM2, TMEM38B, PRH1, HNRNPC, ANKRD6, ENSA, STAT5B, RCOR3, FAM13A, BMPR2, NOX4, TOP1, UBE4A, ARFGEF1, SLC44A1, PNISR, TRIP12, PELI1, LATS2, AFG2A, BORCS5, PDIA3, PTPN21, BICC1, TRAPPC8, IFNAR1, PIP5K1A, GPATCH8, GLI2, LDLRAD4, POLR2J3, NPHP3, ATP1B1, NONO, ST7L, DDX24, FLNA, YWHAZ, DYNC2I2, PIK3C2A, ZNF236, STX8, KANSL3, TRA2A, ANAPC7, KATNIP, SHISA5, ANK3, PARP9, RBBP4, SPOP, FAM20C, SLC20A1, SYNM, VRK2, COA1, RBBP6, PBX3, TRPM3, CUBN, PCYOX1, STX5, YTHDC1, SMARCA2, SSH2, ACBD6, ACACA, CHPT1, VIPR2, PDGFA, NRP1, PHC2, KAT2B, DNAJC7, PLSCR1, RLF, MMP24OS, MUC1, DHX30, SH3KBP1, PER1, ECM2, PIGU, PCM1, HPS1, UBR4, RAB31, LIMS1, ARMH3, MGST3, SLC26A3, PDS5A, XPC, RILPL1, ZC3H13, EDNRA, PITPNC1, PSMC6, ETS1, PXDN, GTF2H1, MBTD1, NUP88, UBE2G1, PCMT1, ABHD2, TNC, RBPMS2, SRRT, UBR1, REEP3, RAD9A, VPS51, ERI3, POU2F1, SMTN, HIVEP3, MRPL20, CUL4A, ZBTB20, EIF2AK4, STK38, MAP2, PAXBP1, IPO9, LARP1, NUCB1, SMIM14, DNAJC10, SGMS1, VPS29, IP6K2, BCL2L1, KIFC3, UBE2D3, TOP3A, ORC3, HARS1, WASHC2A, UBR2, UMAD1, FARS2, CHD7, MIGA2, RNF185, KLHL20, HNRNPH1, FLCN, TTBK2, ATP2B1, JAG1, SNED1, CHIC2, FLT1, TMTC1, METTL16, GOLGA8A, MYOM2, SLCO3A1, IARS1, TASOR, CRYBG3, ADRA1A, BCL2, SLC60A2, REV1, OPHN1, ACBD5, AOPEP, HRH2, ARHGAP6, RSBN1L, SPART, NR2F1, APOL3, VWA8, MYLK, SCLT1, NRF1, PDZD8, TCF7L1, LIMA1, PKDCC, POLR3A, SPRED2, DDAH1, PPP1R12C, SH3BP2, SLC17A1, PLCL1, AFTPH, DISC1, BLTP3A, DHX57, KLHL36, IFI44, DEAF1, UBE3A, PPM1B, RHOQ, SCAF8, TEAD1, EPC1, ITPK1, MFHAS1, PSMD1, GFOD2, ODR4, SENP5, AGO2, ACAN, THOC2, ATP9B, BRD1, CCDC80, FRS2, PHTF2, INO80E, ZNF506, SUZ12, GBP3, HOXD3, HNRNPU, PLXND1, MTMR3, PPM1L, GCC2, DNAJC21, NAV1, ELP1, CAMK2G, IFI16, DEMA1, KAT6B, NEK1, MFN1, MLLT1, TOB2, SPRED1, MORF4L2, RGS7BP, GFPT1, RNLS, TRMT61B, MCPH1, DIP2B, DMWD, TPD52L2, ABCA8, TRIM27, C2orf42, MYH9, COL1A1, CIAO1, CCM2, RANBP10, RBM17, COPA, PHACTR2, HSPA4, PRKAG2, LHFPL2, ZNF407, DLG1, FRMD3, PHLPP1, MAP2K5, RERE, AVL9, GLYR1, CERS5, RAB27A, SHPRH, MAPK8, LSM14A, CRLS1, ZDHHC7, NFASC, BRAF, SCARB2, ICE2, RETREG3, TJP1, SEPTIN11, TET2, DCP1A, EPN2, ZMYM6, GNL3L, CHD1, BICRAL, PNN, SERPINE1, PAH, AXL, UBE4B, COL12A1, SOX13, SLC4A4, BACH1, RNF217, ACER3, DCLK2, ZNF75A, ALPK1, EVI5, RCAN2, FBLN1, PKP4, RYR2, FAT1, ADIRF, BAZ1B, LAMC1, U2SURP, DYNC2H1, NSD3, NUP155, DNAJB6, SF3B1, SHOC2, PHKB, SEC24B, TASOR2, TRIM38, YIPF3, FAM111A, SMPD4, SNX24, WDTC1, ACYP2, TTC38, PDPK1, FAM177A1, CDC42, BAG4, PPP2R5E, PPM1D, NEXN, MT-ATP6, RHOA, SMAP1, NRDE2, TP53BP1, ATP2B4, TNRC18, R3HDM2, MBNL1, BCL6, PTPN12, EIF3L, ATL3, CDK6, UEVLD, LARP1B, ZC3H7A, VPS54, ABCF1, EMCN, ODF2, PDZRN4, ZNF346, KLHL29, PLEKHO1, ZNF804A, CBX5, DGKG, ZNF557, ITIH5, EPB41L5, DGCR8, GNB1, ZDHHC14, ERBB4, PCCA, ZNF277, STX16, GSK3B, IMMP2L, ZBTB16, NCS1, TPCN1, STAT2, PRKX, SH3PXD2B, PCF11, USP10, MAP3K8, WLS, CCDC57, THBS1, KLHL23, BNC2, PCNX2, CLASRP, SPECC1, NAB1, CCT3, LRMDA, ZEB2, FAM241A, KDM4B, SPATA6, SLC9D1, QTRT1, PAFAH1B1, FTL, SPNS2, BCORL1, UBE2D2, MIPOL1, PAPOLA, MPHOSPH9, BBX, EGFL7, IBTK, PSAP, DOCK8, TMEM181, SECISBP2, NEMF, STX18, CERT1, BBS2, TSLIG1, ST3GAL2, SEC14L1, MDM4, RIT1, TTC3, CYBRD1, ZNF235, RIOK3, ASXL1, ZHX3, DIAPH1, PLEKHA5, C19orf12, SON, PKD2, PRKD1, RAF1, SESN3, ZNF862, TMOD3, WDR73, XAF1, ALS2, FAF2, MSN, IQCJ-SCHIP1, TRANK1, ARHGAP21, PBX1, GNA14, LAMA2, P4HB, RBM4, PLEKHG2, SUMF1, BCAR3, ICE1, MAST4, ADAMTS6, LCMT1, ECE1, NUMA1, TMEM14B, COL4A1, PPP1CB, SLC25A13, PPME1, OTUD7B, HIVEP1, TNS3, DAG1, NRG3, NRXN3, EDA, BRD10, CSNK1E, MLLT3, FILIP1, PPP3CB, NGF, TRAFD1, WTAP, PTPRS, ATG12, ASCC3, TBC1D22A, PRDM16, TCF25, MAML3, CUL1, ERCC5, HDAC9, IP6K1, GLG1, NEURL1B, KCNMA1, NAA25, FREM1, ANKRD36C, TRIM33, THRB, GBP1, RBM25, TANK, COBLL1, KDM2A, HELB, TOX, SUPT3H, TCEAL4, PARVA, MYL6, TENT2, ZDHHC5, ARHGAP42, NKTR, GRB2, ANKRD26, RNF144A, RRP7A, EDRF1, HDX, D2HGDH, HSPA12A, PPP3R1, PSMD7, BMP2K, LDB2, FBXW7, POLK, FBXO17, RC3H2, VEZT, CEP43, UTP6, MANBA, GRAMD2B, ZMAT1, AGO4, CPQ, ZNF618, MT-ND4, TANGO6, ZNF33A, ADCY3, PLCB1, BMERB1, EIF4A1, N4BP2L2, ZFYVE9, PHF21A, ZNF254, PPP4R2, AP4E1, RUNX1, SH3RF1, UBE2V2, MICAL2, SRP19, KIAA1958, SF1, ANKRD13A, ITGB1, DAAM2, PELI2, CCDC91, TNKS2, LUZP1, RNF152, CDC25B, COL6A1, HGSNAT, AGL, ZKSCAN1, ACO2, CEP290, TUT7, ALMS1, CLK1, ZDHHC20, CCDC3, ASCC1, RNPC3, OGA, ZMYM4, PHLDB1, KCNT2, MEIS1, ZNF721, GDI2, ADGRB3, DDX42, RAB11FIP3, SPEG, ZNF483, MPC1, NET1, UBXN4, TSTD3P, STYXL1, CNOT8, NFIA, CCAR1, COMMD10, PLS3, WDR25, USP36, MMS19, KIAA1217, CDKAL1, ARHGAP35, SORBS1, ZRANB2, DMPK, MT-CYB, MCRIP1, KANK1, RNF10, INO80, EEF1D, CSPP1, STMP1, MTO1, PRKD3, NFATC2IP, PSMD12, ATPAF1, GAK, CDRT4, RTF1, HABP4, MAGED1, SRGAP2, NINL, MT-ND4L, ARK2N, PAFAH1B2, GNA12, BIVM, SLC2A13, ARID1A, LTBP4, AHNAK, PSMD14, RANGAP1, SMAD5, MGA, MYEF2, PHYKPL, LOXL1, UNC13B, TENT4B, TTC39C, ANKIB1, SSBP3, PHF20, JAK2, ROCK2, NUCKS1, MYO9B, ITGB5, SYNE2, FBXW4, CSTPP1, PARP10, NFYC, APOL1, GRIN2A, PLXDC2, INO80D, SUMO2, TUG1, CCT4, ADGRA3, UBE2G2, HOOK3, SARNP, ERG, ZNF318, EVL, PPFIBP1, HEYL, SNTB1, CSRNP2, G3BP2, DLC1, DENND2A, ADAMTSL2, DNHD1, KMT2C, LRRFIP2, TTLL3, STIM2, ADAM10, NMD3, GSR, MAPKBP1, GLT8D1, AMBRA1, ATR, CCND3, PPP3CC, SSH1, SLC12A7, GAREM1, PLCE1, PXK, DHRSX, LARP7, MTHFD1L, SS18, EOGT, TRPM4, UBE2K, SUPT6H, ANKS1B, DIXDC1, TIAL1, XRN1, MGAT5, AP3D1, DGCR2, FBXL2, NAA35, ZDHHC21, LMBR1, MSI2, PEX26, ATP8B2, ADGRA2, TXNIP, MRTFA, PRSS23, NXN, KLF13, MTDH, IQCB1, NR2C1, VEGFA, EIF3D, SLC22A12, ABCB10, TM9SF2, ZNF846, MTR, SRSF5, CTNNA1, SYNE1, ZFP36L1, PHF8, PTPRM, MSH3, ABI2, CRTC1, ERCC6L2, RPN2, HPN, YY1AP1, CHURC1, BTN3A2, FRA10AC1, ODF2L, ZNRF3, NIBAN2, AP2B1, SLC25A16, PHC3, EXOC6, CAPRIN1, NUP214, CHD4, COL6A2, GABBR1, TBL1XR1, XRCC6, DDX50, PSIP1, ABLIM1, ZFPM2, RUFY2, SEM1, INF2, MIOX, ATP6V1A, TINAGL1, WDR1, AFMID, TRAF5, NF2, KATNA1, VIM, DPH6, MPZL1, FAM193B, SPIN1, JAM3, MAU2, DOCK7, TENT4A, CYFIP1, CSNK1G3, PCGF3, URGCP, CASP8AP2, ZBTB1, NRGN, BTN2A1, ZER1, HCFC2, CUX1, UPP1, CUL5, RNF114, UBE2B, SQOR, GNAS, FGF13, SLC27A1, GATD1, GLIPR2, GGT5, MOB2, LUC7L3, SLC16A9, ZNF701, ERGIC2, ACBD4, SMIM7, PUS7, RBFOX1, IFI44L, FRMD4A, YIPF4, KIF16B, ZNF148, SAR1A, GAB1, ABCA1, CLTCL1, RGS5, TTC27, ZNF532, HSP90AA1, RASSF4, EPHA2, SPEF2, ARHGAP10, OSMR, ZZEF1, STXBP5, EXOC4, CCDC88A, VPS26C, CLASP2, PHF12, SLC2A4RG, ABI3BP, CMPK1, PARL, ACSF2, SLTM, SAMHD1, JPH2, KIF13B, MPHOSPH8, NECTIN2, PLEKHH3, HDGFL3, FAM135A, SLC41A2, PSME3IP1, RPS6KC1, DRAM1, PCNX4, SLC38A6, TAF3, MYOM1, PCBD2, SETD2, TAF11, USF3, CHST11, TRRAP, POLR2B, FBXW11, CRIP2, TPM2, RERG, TNS1, AP1B1, CMIP, PIEZO2, SMC5, GALK2, PRORP, RAB5A, UBE2Z, INVS, FBXO22, MBD2, NFATC4, FARP1, IFT81, GULP1, FAM120B, FN1, RGS3, PPP1R13L, TNFAIP3, HERC2, COL1A2, C11orf58, PJA2, NAV3, POLL, GPR137B, SETD1B, TOP6BL, MTAP, ADGRL3, CTIF, AMOTL2, LPAR1, AFF4, TNRC6C, HOXC6, SLC44A2, WHAMM, USP37, BCL7C, UBAP2L, SKAP2, STAMBP, APOL6, DMXL1, SUPT5H, ZFHX3, SMG6, FNIP2, KIAA0825, WWTR1, LYPLAL1, WWP1, CHIC1, CDH13, WDR7, WASHC1, PPP1R12A, IGFBP5, FNBP1L, ITGB8, CDC42BPB, EIF2AK3, STARD7, GPC5, DTNA, CALM2, CROCC, HEXD, THADA, GAB2, PSME4, TFPI, SAFB2, RBM27, EIF4G3, FXYD2, ANKRD12, HECTD4, SEC24C, H3-3B, FBXL17, RBM20, BCKDHB, SPAST, SIPA1L1, DCAF7, MAST3, MEIS2, ACVR1B, RABGEF1, ARID1B, COL15A1, VPS45, HERC6, SEPTIN2, LSM1, IRAK3, ATF2, ZNHIT6, DNASE1, TIA1, CLIP2, CPEB4, LRSAM1, DYRK1A, ZNF875, ELF2, AFDN, BCAM, MOB3B, ETV6, ELOVL5, RNF213, SERGEF, TRAK2, ITCH, PPM1K, CUL4B, SEPTIN9, KLHL5, ATG14, TAF1D, RBMS2, GTF2IRD2B, SCAI, RNF34, SMYD4, WDR75, AKAP8, FAM228B, KMT2E, SPG11, PRRT2, FNDC3B, ME3, AP1G1, NLRC5, ESCO1, KIAA0319L, TRIP10, BTBD2, ATXN7L1, DIAPH2, PFKFB3, IPO7, ZNF438, NR2F2, TMTC2, DOCK6, PDZD4, ATG4B, TMBIM4, PAK2, IFI6, UBQLN1, FKBP5, LZTS1, ARHGEF10L, EGFR, NES, ARHGEF12, SEMA3E, METTL15, PDCD6IP, YPEL2, VPS50, RAI14, MARCHF8, PARP4, MOXD1, WDFY1, TTC1, PPP1R10, ANXA7, DPY19L4, R3HDM1, MT-ND5, SCTR, RAPGEF4, EPC2, KDM5D, RFX3, ZNF292, WDR4, NOTCH3, SENP7, EPSTI1, TMEM259, RAB6A, DDHD2, PRPF40A, ZNF432, CACNA1H, WIPF2, LARP4B, SPTBN1, ZNRF1, MARK2, HAPLN3, ZC3H18, PCNT, HMGN3, BIRC2, CDKL5, ZNF737, ERGIC3, CDR2, HNRNPD, OSBPL9, CBL, ARID2, SRP68, LARS1, FGGY, TMCC1, MBNL2, DGKH, WDR33, CWF19L1, HEATR5B, SLC33A1, COL6A3, PSMD11, OPTN, DDR2, CACNB2, AASS, NUDT4, HOXC4, ARNT, TRIP4, ATP2A2, ACSL3, ACSM2B, GNAQ, DNMT3A, TBCK, PTGES3, ITFG1, PSPC1, SMYD3, MFAP3, LATS1, NFAT5, SCAF11, GLCCI1, KIFAP3, TSC22D1, PCDH7, TECR, GSN, DCBLD1, ZXDC, CSTF3, PDE10A, PUM1, SH3BP5, SH2B1, RGS6, UQCC1, MT-ND1, SCAMP2, APBB2, YWHAE, MORF4L1, SERTAD2, EPB41L4A, RIMKLB, G3BP1, ZNF398, MIGA1, FHIT, AKAP12, RIC8B, POU6F1, DNAJC11, ZCCHC10, RPS19, DPYD, CLSTN3, UBE2E3, CDC37, SAMD4A, NR3C1, KIF26B, ZBTB46, TBC1D15, RABL6, CA12, SCFD1, EXOSC10, DIDO1, ARPC1B, ALCAM, ZNF266, DHX15, PHYHD1, MGP, WNK1, PLEKHA2, MAPKAP1, EXD3, PABPN1, ZNF439, YEATS2, SIPA1L2, AP2A2, PRMT3, PPP2CA, COL3A1, SEC22A, YARS1, RTN4RL1, KATNBL1, WASHC3, PIP5K1B, MAP3K14, UNC5C, A2M, METAP2, LIN52, ZSCAN30, FOXO3, PLA2G4A, MAP3K13, C7, JAK1, CEP112, TULP3, PLPP1, SP110, EMID1, TBC1D23, MARK3, XPR1, SEC24A, VPS13A, UACA, WBP4, CEP350, CFI, CPSF6, PON2, POLR2H, SRPK1, PDLIM7, DCAF5, OGFR, ZMYM5, RASA1, ATP11C, CTNNAL1, MYOCD, FAM133B, CANX, NEDD4L, WDFY3, WDR82, HIBADH, ROBO2, PACSIN2, ZNF621, RAB2A, SMARCA5, USP15, NIPSNAP2, NOTCH2, LRP2, SHLD1, ESRRG, ST3GAL1, AHCTF1, HNRNPUL2, PHKA2, GPX4, MARK1, TMEM260, AMOTL1, GALNT1, NCBP3, WAC, LDLRAD3, SKIC3, CNTN4, GPRC5C, TCAIM, CAPN7, SAT1, PGP, HSP90B1, CRK, PXN, TMEM165, ZNF544, SBF2, PPM1G, INPP4B, LRRFIP1, ARHGEF7, ALPK3, OGFOD1, MFSD12, CAMKK2, PRDM2, STRN4, ACIN1, NCKAP5, MX1, ZNF654, USP8, SAFB, PIK3R1, PIKFYVE, TSEN2, PIK3CA, NBEA, USP32, SMARCA1, TOX2, ZRANB1, TMEM135, MCTP1, CAB39, ARID4B, CARMIL1, ANKLE2, HNRNPK, SPIRE1, TXNDC15, TPP2, INTU, EIF4G1, TNFAIP2, PRODH2, GK5, MBD5, CHD9, HPSE2, CAPZA1, INTS8, TUBG2, FAM193A, ADSS2, SVEP1, HNRNPA2B1, RAB3IP, SMCHD1, MVP, EXOC2, SYMPK, PRR14L, STRN3, OSBPL10, SRBD1, PHF3, HYCC2, KCNJ15, NT5DC1, RAB3GAP2, DPH7, CXXC5, TRIM22, TRAPPC10, SUFU, ANKRD13C, FOXK2, TACC2, ARHGAP5, RNGTT, SLC35B4, MCAM, ASXL2, AEBP2, PDE1A, RICTOR, MINDY2, TRIM37, BAZ1A, GOLGA4, ASAP2, NFKB1, ZNF160, MAEA, NSUN6, ARMC9, SLC38A2, HMGB1, KLHDC4, WDR20, CCDC7, PKD1, AAK1, MIA2, TBL1X, KLC1, RPS6KA2, DRC8, GOSR1, SPATS2L, RNF111, MGLL, RPS6KA5, NAAA, ULK4, LCOR, NCK2, MAP3K1, CCDC102B, TRMT11, RBM6, STOX2, STAT1, CCDC125, FOXK1, NCOR2, RELL1, IGF2R, SLC25A27, UBL3, SLC12A3, QTMAN, TRPV1, WDR44, GOLGB1, TMEM131L, PLSCR4, CACNA1A, PHIP, FAAP100, HMBOX1, SF3B3, MAMLD1, ZNF76, DDX60, ZNF3, IQSEC1, PARG, CNNM2, MTREX, AGAP1, FBLN5, DOT1L, ANKAR, SOBP, NCKAP1, LRP1, TRIM69, FAM120C, NSRP1, SRCAP, SPACA6, GNE, STXBP1, NEK11, COQ5, FBRSL1, USP40, PPP1R12B, ANKMY1, EPS15L1, RAPGEF2, KCTD9, DCDC2, CRISPLD2, EVC, TAOK1, HDAC4, PLCL2, GCN1, STRADA, MXD4, PACS1, PI4KB, RASA2, TMF1, AFF3, ZMIZ2, WDR26, SPAG16, MACO1, STAT3, TMBIM6, ARHGAP29, ZNF704, SRSF2, BIRC6, DGKB, CCDC50, HSPA9, USP53, ATP11B, FRK, SAE1, ALS2CL, CHST3, PBRM1, PDIA5, KAZN, WIPF1, SMAD2, ABTB2, ZNF75D, SECISBP2L, TBC1D16, ZBTB7A, ZSCAN18, SH3PXD2A, SZRD1, PDE7B, ABI1, DMD, CELF1, PTPN4, SEC16A, KDM6A, VCL, PIGN, CNTLN, SYTL2, STK10, PPP3CA, LIMCH1, RCOR1, CD34, PIK3CB, THBS3, FNIP1, CLASP1, FUBP3, RALY, SACS, RBMS1, ARFGEF2, NUP160, CBLB, COL4A2, SH3BGRL, IWS1, SLC25A43, EPS15, NR3C2, MCM3AP, SIK2, CFLAR, GTF2IRD1, MDN1, UVRAG, AKAP6, FAM3C, CAP2, FXR1, PCED1B, ISYNA1, RDX, RBM26, RNF169, PTPRJ, SHLD2, DDX17, SERPING1, DZIP1, CEP250, YJU2B, RSRC2, TRIM44, WWC2, ALDH2, PRR16, PRELID2, SBNO1, SLC12A1, KSR1, GNG12, ANKRD11, ARFGAP1, ZNF410, TRIB2, DAB2IP, RNF19A, ERICH1, SND1, INPP5A, TLN2, CTSD, DENND4A, NELFA, WASHC4, IRAG1, CLMP, FER, CCDC149, DDB2, LAMB1, TLE1, SLC25A36, STK3, SENP2, XRN2, PTPRA, ARHGAP24, COL23A1, MICU3, IFT54, AKAP10, TMEM184B, SNX25, ETNK1, PPFIBP2, REV3L, PRDM6, PRKAR2A, STK39, FBXW2, ZCCHC7, HIBCH, LBH, PPP5C, PRKRIP1, SLC7A6, ADH1B, ACSM2A, WBP1L, ID4, TWSG1, ABCC1, ZMYND8, IFNAR2, MAPRE2, PARM1, CHD2, DSTN, SLC71A1, HECTD1, OGT, SDK1, KIAA0586, YY1, MAPK10, CDYL, TLK2, ADCY9, LPIN2, ASAP1, SLC17A3, INPP5F, UBE2R2, GIPC1, UBP1, ST6GAL1, PRMT2, HERC1, ZCCHC14, RPAIN, ACTR10, QSER1, PALD1, SLIT3, PTCD3, CYRIB, ALG9, DEPDC5, LMOD1, KDM4A, TPCN2, PLCG2, PDK3, CDK18, BBS9, OBSL1, DST, KCNIP4, ANKRD10, FBXL5, OSBPL8, LRIG2, EIF3E, AKAP17A, GPATCH2L, ARL15, XPO6, BLTP2, SEMA5A, DCAKD, B3GALNT2, SORBS3, RXRA, MDM2, PPARD, AKNA, PKHD1, ANGPT2, USP46, ARHGAP1, CYLD, CHM, ARPC3, PLA2R1, THRAP3, MTX2, MAFK, ACAD9, ACTR3, CCDC92, ARHGEF28, CCSER2, RARS2, FOXO1, CTCF, DENND4C, VMP1, PTGR1, NDE1, SLC39A14, NTN4, MAP4, LASP1, SMAD7, ARHGEF2, SKIL, VGLL4, GYPC, PUM2, USP47, TBK1, LTV1, KMT2A, NPC1, ZNF91, ATF6, CLOCK, FRAS1, SPIDR, NSD2, ZNF652, CIRSR, TMX2, ANKRD44, NIPBL, TUBB6, HNRNPM, CCNH, GALNT18, ASPH, SMG7, PRICKLE1, THSD7A, OPA1, PHC1, ZNF718, PIGG, UBE2E1, IL4R, ATP10D, ZNF780B, CIRBP, UBXN2A, USP3, RFFL, HNRNPA3, TMEM41B, LENG8, DPYSL2, FGF1, QKI, LLGL2, PRRC2C, MAN2A1, CUL3, RALGPS2, EMSY, EFHD1, AFF1, MECOM, MTG2, SMAD3, IVNS1ABP, RAB28, MRTFB, OSBPL1A, APPBP2, RIPOR2, GPCPD1, GALNT14, ADAM9, ATRNL1, PRKCA, WDFY2, RABEP1, PRRC2B, ANKRD28, RHBDD2, DOCK3, ABL1, CCBE1, MAPK6, PHACTR1, MEF2C, ZNF248, DACH1, NKD1, ZNF10, FOXN3, TM7SF3, SERINC5, TINAG, ZSCAN5A, MAP4K5, RBM10, WNK2, FAM219A, ZFAND4, SPATS2, PPHLN1, PIGL, IMMT, SRRM2, RBPJ, NSD1, RPL7L1, GLIS3, CRBN, ITGA11, PTEN, TCERG1, AUP1, CPNE8, UBE2W, DCAF1, GRID2, ARID5B, NFIC, BICD1, SPPL2A, DHX9, RAC1, STAG1, CLSTN1, CABIN1, LMF1, ZNF135, MTA3, FTCD, PRUNE2, HIF3A, IRF1, ROBO1, CELF2, SYNPO, SLC16A7, EYA3, CTDSPL, PCMTD1, MRPL45, EP400, PCSK7, EIF5, LRRK2, GPI, ZC3H7B, MACF1, RAD52, TYMP, ABL2, RNF24, SCMH1, NCOA2, NFATC3, TENM3, BRWD1, CAV2, PLXNB2, RGS12, SH3RF3, KRIT1, PANK2, DNAJC5, ZNF587B, TYK2, CALM1, CECR2, MYOF, ADGRD1, EIF2S3, UBE2H, ARHGEF25, ARHGAP23, ZNF280D, HLA-B, KPNA6, NCOA6, GNPAT, PAPLN, ZNF782, SLFN5, RASAL2, CNTRL, TSPAN18, DDI2, CREB1, CIITA, GMEB1, ANKRD36, RABEPK, RNF38, ELN, NBAS, FAF1, MYO1B, LIMD1, EPAS1, MYL9, CNKSR3, LYST, DICER1, ZNF462, AP3B1, KMT2D, FILIP1L, TLE5, EPB41L2, ARRB1, DUS2, ZNF282, KANTR, NFKB2, GOLPH3, RORA, NPLOC4, SREK1, EIF4A2, CHST15, SLAIN2, GPR20, UPF2, SPTLC1, UBN1, TRAF3, CSRNP3, ADNP2, LAMA4, STK17B, LGR6, RBM33, PLEKHG3, CPED1, CAPN1, PTPN9, ZNF791, TCF20, NLGN1, SRSF3, ZHX2, PKIG, COX19, RCSD1, CADPS2, ILF3, DPP9, GBP2, FGD4, SEC24D, UBAP1, INPP4A, ST3GAL3, SRRM1, TGFBR2, ZNF429, SPP1, DCAF8, FBXO28, EBF1, PDSS2, RB1CC1, SCAPER, LCP2, PGM2, NPTN, PAK1, ZNF766, COL25A1, VAV3, WFDC1, RNF180, SRSF6, CCNL1, MOSMO, ITGA3, TPST1, TPM4, ZNF587, SEC11A, MTCH1, TBC1D19, UTY, LCLAT1, STAU1, MYO18A, KLHL42, TBCD, USP9Y, NALF1, TRAM2, ZNF644, SIN3B, SDHC, CDK14, CSDE1, GOLGA3, ZNF655, LMO4, RBMS3, KHDC4, ATXN7, HLA-C, RFX7, RUNDC1, HIF1A, MAST2, SLC12A6, UBN2, FNDC3A, BOD1L1, TSHZ2, PRRC2A, TPM3, SLC5A12, PLEKHA7, NT5C2, MBTPS1, TAPBP, IGFBP7, GTPBP6, PER3, ASL, GPRIN3, PTPN3, C6orf62, BCLAF1, POR, SLC13A1, MYO1D, PDE4C, ACTA2, SNX9, QRICH1, EVA1C, MROH1, GUCY1A2, GLRX3, CMTM4, DHTKD1, RNF216, PCNX1, LONP2, NHS, MICU1, AKAP13, BRD2, KLF7, FLNB, SIN3A, TM9SF3, CAST, GOLM2, DOCK5, SDF4, VAPA, KLHDC1, EFCAB13, TAX1BP1, LRCH3, NEK7, PSD3, C19orf47, CSMD1, GSDMD, USO1, STAM2, HK1, DCTN2, PDE3A, MTSS1, CHFR, SAMD4B, ADGRL1, PURA, SFMBT2, PPP6R2, PPP4R3A, ATXN1, PID1, TBC1D25, NOP58, CYP20A1, ANXA4, SIPA1L3, UPF3A, ITGA2, GPBP1L1, RAB1A, COG7, EHD1, CACNA2D1, APPL1, TBC1D12, DYNC1H1, CAPZA2, CEP85L, NACC2, CAMK2D, CNOT2, IREB2, GABPB2, PIP5K1C, RNF130, LITAF, DYNC1LI1, SLC13A3, DAP3, XKR6, TRAPPC9, PCGF5, SNX29, ANTXR1, DDX19B, CGNL1, CREB3L2, ABCC5, ANAPC16, CGGBP1, DNAAF9, ZNF765, PITPNM2, RPS27L, SCFD2, RAB3GAP1, IRF2, CEP192, RASSF3, VPS39, CCSER1, HECTD2, NDRG3, ARPC1A, HLCS, WWOX, TFDP2, QRICH2, ACTR2, RNF115, ACTN4, DLG2, COG4, SUCLG2, RASA3, PHF14, SGSM1, TRIM56, TIMP3, ABCA6, MPDZ, CNOT6L, EIF3A, WDR11, GATAD2B, STPG2, ITGA7, S1PR3, UBAC2, CTBP1, PIK3C3, GTF2H2
Column: Table_6.xlsx-pericytes_borderline_vs_TCMR-gene
Caption: not find major gene difference between borderline and TCMR when we performed DEG ( **Supplementary Table 6**)  Click here for additional data file

Paper: PMC10102512 (part 2 of 3)
